Source: Rummagene, which extracts columns of genes from supplementary tables. Genes are given as human symbols even where the study used another organism, and not in the table's order.

Genes (12): ASNS CAD CTPS2 GFPT1 GFPT2 GMPS H1-1 KAT2B KAT8 NADSYN1 PFAS PPAT
Column: 41586_2025_8835_MOESM1_ESM.pdf-4-Target

Paper: PMC12074999
